Paper: PMC3676764
Source: Rummagene, which extracts columns of genes from supplementary tables. Genes are given as human symbols even where the study used another organism, and not in the table's order.

Column: ijms-14-08912.nxml--GEF
Caption: GEFs and GAPs specifically work on Rab proteins have been identified and summarized in **Table 1**  A few examples of Rab-guanine nucleotide exchange factors (GEFs) and Rab-GTPase activating proteins (GAPs) and their target RabsName of GAPTBC1D2TBC1D3CTBC1D13RUTBC1RAB3GAP
Genes (5): RABIF, RAB3IP, RIN1, ANKRD27, RABGEF1

Column: ijms-14-08912.nxml--Unnamed_2
Genes (5): TBC1D13, SGSM2, TBC1D2, TBC1D3C, RAB3GAP1
